Paper: PMC10345724
Gene lists read by software from the paper's tables and supplementary files (Rummagene). Names were converted to human gene symbols, whatever the organism studied; row order is not kept.

Column: CLT2-13-e12282-s002.xlsx-S3_GWAS_All-Unnamed_13
Caption: Supporting Information S4  Click here for additional data file
Genes (346): AAGAB, ABI3, ACBD4, ACKR5, ACO2, ADAD1, ADAM19, ADAMTS4, ADAMTSL3, ADORA1, AGPAT1, AHI1, AIF1, ALG9, ANKRD16, APOM, ATF6B, BACH2, BAG6, BCL3, BLTP1, BLTP3A, BOLL, BRD10, BRD2, BTNL2, C2, C4A, C6orf15, CADM3, CAMK4, CAPSL, CARD11, CASC3, CCDC134, CCHCR1, CCL20, CCNI2, CCR4, CCR7, CD200R1L, CD247, CDK12, CDK2AP1, CFAP68, CIITA, CLEC16A, CLIC1, COL11A2, CRCT1, CRTAP, CRYAB, CSDC2, CSF3, CXCR5, CYFIP2, CYLD, CYP21A2, D2HGDH, DAW1, DAXX, DCAF1, DDAH2, DDR1, DDX6, DESI1, DEXI, DOCK3, DXO, EEFSEC, EHMT2, EMSY, ERBB2, ERBB3, ERGIC1, ERMP1, FADS2, FAM114A1, FBXL20, FBXO45, FCER1G, FKBPL, FLOT1, FMNL1, GAL3ST2, GATA3, GLB1, GLDC, GNPDA1, GPANK1, GPSM3, GRB7, GRM2, GSDMA, GSDMB, H2BC5, H4C3, HEXIM1, HEXIM2, HHEX, HLA-A, HLA-B, HLA-C, HLA-DMA, HLA-DMB, HLA-DOA, HLA-DOB, HLA-DPA1, HLA-DPB1, HLA-DQA1, HLA-DQA2, HLA-DQB1, HLA-DQB2, HLA-DQB3, HLA-DRA, HLA-DRB1, HLA-DRB5, HLA-E, HSPA1A, HSPA1B, HSPA1L, IDE, IER3, IKZF3, IL15RA, IL18R1, IL18RAP, IL1R1, IL1R2, IL2, IL21, IL21R, IL2RA, IL33, IL33R, IL36R, IL4R, IL5, IL7R, ILDR1, IPCEF1, IQCH, IRF1, ITGB8, ITPKB, JAZF1, KBTBD12, KDM8, KIF11, KIFC1, KLF2, KLF3, KMT5A, KPLCE, KPRP, KRT222, KRT24, LAYN, LCE1A, LCE1B, LCE1C, LCE1D, LCE1E, LCE3A, LCE3E, LCE5A, LCE6A, LINGO4, LPP, LRP1, LRRC32, LRRC3C, LSM2, LST1, LTA, LTB, LY6G5C, MAP3K14, MAP4K4, MCCD1, MECOM, MED1, MED24, MEI1, MICB, MPHOSPH9, MPIG6B, MSL1, MUC21, MUC22, MYC, NCOR2, NCR3, NDFIP1, NDUFS2, NELFE, NEMP1, NEU1, NEUROD2, NFATC2, NFKBIA, NFKBIL1, NOD2, NOTCH4, NR1D1, NRROS, NSMCE1, ORMDL3, OSBPL7, OTULIN, OTULINL, OVOL1, P4HA2, PBX2, PFKFB3, PGAP3, PHF1, PHF5A, PITPNM2, PLCL1, PLXNC1, PMM1, POLR3H, POM121L2, POU2F1, POU5F1, PPP1R18, PPP2R1B, PRR5L, PRRC2A, PRRT1, PSG1, PSMB8, PSMB9, PSMD3, PSORS1C1, PTPRC, PTPRK, RAB5B, RAD50, RAD51B, RAF1, RANBP6, RAPGEFL1, RARA, RBM17, RDH16, RERE, RETREG3, RFTN2, RIC1, RIN3, RNF5, RORA, RORC, RREB1, RUNX1, RUNX3, RUVBL1, S100A10, SBNO1, SCAF8, SCUBE3, SDR9C7, SEC61B, SIK2, SIPA1L3, SKIC2, SLC15A2, SLC22A5, SLC25A46, SLC44A4, SLC45A1, SLC7A10, SLC9A2, SLC9A4, SMAD3, SMAD4, SMARCE1, SMCP, SNU13, SNX27, SOCS3, SPPL3, SPRR2B, SPRR3, SPSB1, STARD3, STAT5A, STAT5B, STAT6, SUOX, SUSD5, TAB2, TAP2, TBL1XR1, TBX21, TCF19, TCF7, TCHH, TCHHL1, TCP11, TEF, TESPA1, TFRC, TGFBR1, THAP12, THAP4, THEMIS, THRA, TIAM2, TLR1, TLR10, TMEM232, TNF, TNFAIP3, TNFAIP8, TNFRSF8, TNFSF4, TNXB, TOB2, TPD52, TPD52L3, TRIM10, TRIM26, TSBP1, TSLP, TSPAN8, UBAC2, UGT3A1, UGT3A2, UHRF2, VARS1, VARS2, VWA7, WDR36, WHR1, WNT11, XRCC6, ZBTB39, ZC3H7B, ZDHHC12, ZFP36L1, ZNF365, ZNF652, ZPBP2

Column: CLT2-13-e12282-s002.xlsx-S5_GWAS_C2-Unnamed_13
Caption: Supporting Information S4  Click here for additional data file
Genes (165): ACKR5, ADAD1, ADORA1, AGPAT1, AIF1, BACH2, BAG6, BLTP1, BRD10, BRD2, BTNL2, C6orf15, CAMK2G, CAMK4, CASC3, CCHCR1, CCR4, CDK12, CLEC16A, CLIC1, COL11A2, CRCT1, CSF3, CXCR5, CYLD, CYP21A2, D2HGDH, DCAF1, DDX6, DEXI, EHMT2, EMSY, ERBB2, ERBB3, EYA2, FAM114A1, FBXL20, FKBPL, GABPB2, GAL3ST2, GLB1, GRB7, GSDMA, GSDMB, HLA-B, HLA-C, HLA-DMB, HLA-DOA, HLA-DOB, HLA-DPA1, HLA-DPB1, HLA-DQA1, HLA-DQA2, HLA-DQB1, HLA-DQB2, HLA-DQB3, HLA-DRA, HLA-DRB1, HLA-DRB5, IKZF3, IL18R1, IL18RAP, IL1R1, IL2, IL2RA, IL33, IL33R, IL36R, IL4R, IL5, ITGB8, ITPKB, KDM8, KLF3, KPLCE, KPRP, LCE1A, LCE1B, LCE1C, LCE1D, LCE1E, LCE3A, LCE3E, LCE5A, LCE6A, LINGO4, LPP, LRP1, LRRC3C, MCCD1, MED1, MED24, MICB, MLEC, MSL1, MUC22, NCR3, NEMP1, NEUROD2, NKD1, NOD2, NOTCH4, NSMCE1, ORMDL3, OTULINL, OVOL1, PBX2, PGAP3, PIP5K1A, PLCL1, POU5F1, PRRC2A, PRRT1, PSG1, PSMB8, PSMB9, PSMD3, PSORS1C1, PTPRK, RAB5B, RAD50, RANBP6, RDH16, RNF5, RORA, RORC, S100A10, SDR9C7, SERPINB7, SLC25A46, SLC44A4, SLC7A10, SLC9A2, SLC9A4, SMAD3, SMARCE1, SMCP, SNX27, SPPL3, SPRR2B, SPRR3, STARD3, STAT6, SUOX, TAP2, TCF19, TCHH, TCHHL1, TESPA1, THAP12, THRA, TLR10, TNF, TNFSF4, TNXB, TPD52L3, TSBP1, TSLP, UBAC2, UHRF2, WDR36, WNT11, ZBTB39, ZNF652, ZPBP2

Column: CLT2-13-e12282-s002.xlsx-S6_GWAS_C3-Unnamed_13
Caption: Supporting Information S4  Click here for additional data file
Genes (19): BTNL2, COG6, HLA-B, HLA-DQA1, HLA-DQA2, HLA-DQB1, HLA-DRA, HLA-DRB1, IL18R1, IL18RAP, IL33, IL33R, IL36R, MUC5AC, POU2F1, SMAD3, TAP2, TNF, TSBP1

Column: CLT2-13-e12282-s002.xlsx-S8_Lead_SNPs-Unnamed_8; CLT2-13-e12282-s002.xlsx-S28_SAIGE-Unnamed_5
Caption: Supporting Information S4  Click here for additional data file
Genes (107): ACO2, ADAD1, ADAMTSL3, ADORA1, AHI1, BACH2, BCL3, BLTP3A, BTNL2, CARD11, CD200R1L, CD247, CDK12, CLEC16A, COG6, CXCR5, CYFIP2, CYLD, D2HGDH, DCAF1, EEFSEC, EMSY, ERGIC1, ERMP1, EYA2, FADS2, FCER1G, FGF10, GATA3, GLB1, GSDMB, H2BC5, HLA-A, HLA-B, HLA-DMB, HLA-DOA, HLA-DQA1, HLA-DQB1, HLA-DQB3, HLA-DRA, IL33, IL33R, IL4R, IL7R, ILDR1, ITGB8, ITPKB, JAZF1, KLF2, KRT24, LCE5A, LPP, MICB, MUC5AC, MYC, NDFIP1, NFATC2, NFKBIA, OTULINL, OVOL1, PLCL1, PLXNC1, POU2F1, PRR5L, PRRT1, PSORS1C1, PTPRC, PTPRK, RAD51B, RAF1, RERE, RIN3, RORA, RORC, RREB1, RUNX1, RUNX3, SCAF8, SERPINB7, SIK2, SIPA1L3, SLC25A46, SLC7A10, SMAD3, SMARCE1, SOCS3, SPATA32, SPPL3, SPSB1, STAT5A, STAT6, SUOX, TBL1XR1, TCP11, TFRC, TGFBR1, TNFAIP8, TNFRSF8, TNFSF4, TSBP1, TSLP, TSPAN8, UHRF2, WDR36, ZDHHC12, ZFP36L1, ZNF365

Column: CLT2-13-e12282-s002.xlsx-S10_previous_reported_SNPs-Unnamed_6
Caption: Supporting Information S4  Click here for additional data file
Genes (164): ADAD1, ADAMTSL3, ADORA1, AHI1, ALOX15, ARRDC1, ATG5, BACH2, BCL3, CCL20, CCL22, CD200R1, CD247, CDHR3, CLEC16A, COG6, COL16A1, CXCR5, CYFIP2, D2HGDH, DCAF1, DDX5, DUSP22, DYSF, EEFSEC, EMSY, EQTN, ERMP1, EVI5, EXD1, EYA2, FADS2, FCER1G, FOXP1, FPR3, FURIN, GADD45G, GATA3, GLB1, GSAP, GSDMB, H2BC5, HDAC7, HERC2, HIVEP1, HIVEP2, HLA-B, HLA-DOA, HLA-DPA1, HLA-DQA1, HLA-DQB2, HLA-DQB3, IKZF1, IL2RB, IL33, IL33R, IL4R, IL5, IL7R, ILDR1, IRAG1, IRF4, ITGB8, ITPKB, JAZF1, KLF2, KLF3, KRT24, LBH, LCE5A, LPP, LTA, MAP3K8, MED1, MICB, MMP13, MUC2, MYC, NDFIP1, NEK10, NFATC2, NFKB1, NFKBIA, NOD2, NPNT, OTULINL, OVOL1, PDE4D, PEX14, PHF5A, PIK3C3, PLA2G15, PLCL1, PLCL2, PLXNC1, POFUT4, POU2F1, PRAG1, PRKCH, PRR5L, PTPRC, PTPRK, RAB5B, RAD51B, RAF1, RASGEF1A, RBBP8, RCOR1, RERE, RIN3, RORA, RORC, RUNX1, RUNX3, RYBP, SCAF8, SENP7, SERPINB7, SESN1, SIK2, SLC25A46, SLC7A10, SLC7A5, SMAD3, SMAD7, SMARCE1, SOCS3, SPATA18, SPATA31F3, SPATA32, SPPL3, SPSB1, SSR3, STAT5B, STAT6, TACR1, TAP2, TBL1XR1, TCP11, TENM3, TFRC, TGFBR1, TLR1, TNFAIP8, TNFRSF8, TNFSF15, TNFSF4, TPD52L3, TRAF1, TRAP1, TRIM26, TSBP1, TSLP, TSPAN8, TYRP1, UBAC2, UBASH3A, UBE2E2, UNC13D, WDPCP, WDR36, ZBTB38, ZDHHC12, ZNF365

Column: CLT2-13-e12282-s002.xlsx-S10_previous_reported_SNPs-Unnamed_7
Caption: Supporting Information S4  Click here for additional data file
Genes (148): ADAD1, ADAMTSL3, ADORA1, AHI1, AQP5, ATG5, BACH2, BCL3, CCL22, CD200R1L, CD247, CDHR3, CDK12, CLEC16A, COG6, CXCR5, CYFIP2, CYLD, D2HGDH, DCAF1, DYSF, EEFSEC, EMSY, ERMP1, EYA2, FADS2, FCER1G, FOXP1, FURIN, GATA3, GLB1, GSDMB, H2BC5, HDAC7, HIVEP1, HIVEP2, HLA-B, HLA-DMB, HLA-DOA, HLA-DOB, HLA-DPB1, HLA-DQA1, HLA-DQB3, HLA-DRA, IKZF1, IL2RA, IL2RB, IL33, IL33R, IL4R, IL5RA, IL7R, ILDR1, IRF1, IRF4, ITGB8, ITPKB, JAZF1, KLF12, KLF2, KRT24, LBH, LCE5A, LPP, MAP3K8, MBOAT1, MICB, MUC5AC, MYC, MYLK4, NDFIP1, NEGR1, NFATC2, NFKBIA, OTULINL, OVOL1, PCP4, PDE4D, PEX14, PHF5A, PLCL1, PLCL2, PLXNC1, POFUT4, POU2F1, PRAG1, PRDM11, PRKCH, PRR5L, PSORS1C1, PTCD2, PTPRC, PTPRK, RAD50, RAD51B, RAF1, RANBP6, RASGEF1A, RCOR1, RERE, RIN3, RORA, RORC, RUNX1, RUNX3, RYBP, SCAF8, SENP7, SERPINB7, SESN1, SIK2, SLC25A46, SLC7A10, SMAD3, SMAD4, SMAD7, SMARCE1, SOCS3, SPATA32, SPPL3, SPSB1, STAT5B, STAT6, SUOX, TBL1XR1, TCP11, TFRC, TGFBR1, TLR1, TLR6, TNFAIP8, TNFRSF8, TNFSF15, TNFSF4, TPD52, TRAP1, TRIM26, TSBP1, TSLP, TSPAN8, UBAC2, UBASH3A, UBE2E2, UHRF2, WDR36, ZBTB38, ZDHHC12, ZNF365

Column: CLT2-13-e12282-s002.xlsx-S12_Replication_summary-Unnamed_3
Caption: Supporting Information S4  Click here for additional data file
Genes (74): ACO2, ADAMTSL3, ADORA1, AHI1, BCL3, BLTP3A, BTNL2, CD247, CDK12, CLEC16A, CXCR5, D2HGDH, DCAF1, EMSY, ERGIC1, ERMP1, GLB1, GSDMB, H2BC5, HLA-B, HLA-DOA, HLA-DQA1, HLA-DQB3, IL33, IL33R, IL4R, IL7R, ILDR1, ITGB8, JAZF1, KLF2, KRT24, LCE5A, LPP, MYC, NDFIP1, NFATC2, NFKBIA, OVOL1, PLCL1, POU2F1, PRR5L, PRRT1, PSORS1C1, PTPRC, PTPRK, RAD51B, RAF1, RERE, RIN3, RORA, RORC, RUNX1, RUNX3, SCAF8, SIK2, SLC25A46, SLC7A10, SMAD3, SMARCE1, SPSB1, STAT6, SUOX, TBL1XR1, TCP11, TFRC, TNFAIP8, TNFRSF8, TNFSF4, TSBP1, TSPAN8, WDR36, ZFP36L1, ZNF365

Column: CLT2-13-e12282-s002.xlsx-S14_Cluster_replication_summary-Unnamed_4
Caption: Supporting Information S4  Click here for additional data file
Genes (51): ADAD1, ADORA1, BACH2, BTNL2, CDK12, CLEC16A, COG6, CXCR5, CYLD, D2HGDH, DCAF1, EMSY, EYA2, GLB1, GSDMB, HLA-A, HLA-B, HLA-DMB, HLA-DOA, HLA-DQA1, HLA-DQB1, HLA-DQB3, IL33, IL33R, IL4R, ITGB8, ITPKB, LCE5A, LPP, MUC5AC, OTULINL, OVOL1, PLCL1, POU2F1, PRRT1, PSORS1C1, PTPRK, RORA, RORC, SERPINB7, SLC25A46, SLC7A10, SMAD3, SPPL3, STAT6, SUOX, TNFSF4, TSBP1, TSLP, UHRF2, WDR36

Column: CLT2-13-e12282-s002.xlsx-S17_GSA_C1-Unnamed_1
Caption: Supporting Information S4  Click here for additional data file
Genes (341): ACVR1, ACVR1B, ACVR2A, ACVR2B, ACVRL1, ALOX15, AMH, AMHR2, ANXA1, APLF, ARG1, ARG2, ATAD5, BATF, BCL3, BCL6, BMP2, BMP7, BMPR1A, BMPR1B, BMPR2, C4BPA, C4BPB, CCL1, CCL11, CCL13, CCL17, CCL19, CCL2, CCL20, CCL21, CCL22, CCL24, CCL25, CCL26, CCL27, CCL28, CCL7, CCL8, CCR1, CCR10, CCR2, CCR3, CCR4, CCR5, CCR6, CCR7, CCR8, CCR9, CD160, CD22, CD27, CD28, CD40, CD70, CD74, CD86, CEACAM1, CGAS, CHUK, CLCF1, CLEC4G, CNTF, CNTFR, CR1, CSF1, CSF1R, CSF2, CSF2RB, CSF3, CSF3R, CTF1, CX3CL1, CX3CR1, CXCL1, CXCL10, CXCL11, CXCL12, CXCL13, CXCL14, CXCL16, CXCL2, CXCL3, CXCL5, CXCL6, CXCL8, CXCL9, CXCR1, CXCR2, CXCR4, CXCR5, CXCR6, DENND1B, DUSP1, ECM1, EDAR, EGF, EGFR, ELP1, EPO, EPOR, EXOSC3, EXOSC6, FAS, FASLG, FCGR2B, FCRL3, FLT1, FLT3, FLT3LG, FLT4, FOXJ1, GATA3, GDF5, GH1, GH2, GHR, GPI, HAVCR2, HFE, HGF, HLX, HPX, IDO1, IFNA1, IFNA10, IFNA13, IFNA14, IFNA16, IFNA17, IFNA2, IFNA21, IFNA4, IFNA5, IFNA6, IFNA7, IFNA8, IFNAR1, IFNAR2, IFNAR2-IL10RB, IFNB1, IFNE, IFNG, IFNGR1, IFNGR2, IFNK, IFNL1, IFNL2, IFNL3, IFNLR1, IFNW1, IKBKB, IL10, IL10RA, IL10RB, IL11, IL11RA, IL12A, IL12B, IL12RB1, IL12RB2, IL13, IL15, IL15RA, IL17A, IL17B, IL17RA, IL17RB, IL18, IL18R1, IL18RAP, IL19, IL1A, IL1B, IL1R1, IL1R2, IL1RAP, IL2, IL20, IL20RA, IL20RB, IL21, IL21R, IL22, IL22RA1, IL22RA2, IL23A, IL23R, IL24, IL25, IL26, IL27RA, IL2RA, IL2RB, IL3, IL31RA, IL33, IL33R, IL36R, IL4, IL40, IL4R, IL5, IL5RA, IL6, IL6R, IL6ST, IL7, IL7R, IL9, INHBA, INHBB, INHBC, INHBE, JAK3, KDR, KIT, KITLG, LEP, LEPR, LIF, LIFR, LILRB1, LOXL3, LTBR, MAD2L2, MAP3K1, MET, MLH1, MPL, MSH2, MSH6, MZB1, NDFIP1, NFKB1, NFKBIA, NGFR, NLRP3, NOD2, NSD2, OSM, OSMR, PARP3, PAXIP1, PDGFA, PDGFB, PDGFC, PDGFRA, PDGFRB, PF4, PF4V1, PKN1, PLEKHO2, PPBP, PPP3CB, PRKCZ, PRKDC, PRL, PRLR, PTPN6, PTPRC, RARA, RBP4, RC3H1, RC3H2, RELA, RELT, RIF1, RIPK1, RSAD2, SAMSN1, SHLD1, SHLD2, SMAD7, SOCS5, STAT6, STX4, SUPT6H, TANK, TBX21, TFRC, TGFB1, TGFB2, TGFB3, TGFBR1, TGFBR2, THOC1, TLR9, TMBIM6, TNFAIP3, TNFRSF10A, TNFRSF10B, TNFRSF10C, TNFRSF10D, TNFRSF11A, TNFRSF11B, TNFRSF12A, TNFRSF13B, TNFRSF13C, TNFRSF14, TNFRSF17, TNFRSF18, TNFRSF19, TNFRSF1A, TNFRSF1B, TNFRSF21, TNFRSF25, TNFRSF4, TNFRSF6B, TNFRSF8, TNFRSF9, TNFSF10, TNFSF11, TNFSF12, TNFSF13, TNFSF13B, TNFSF14, TNFSF15, TNFSF18, TNFSF4, TNFSF8, TNFSF9, TP53BP1, TPO, TRAF1, TRAF2, TRAF3, TRAF6, TREX1, TRIM27, TSLP, UNG, VEGFA, VEGFB, VEGFC, XBP1, XCL1, XCL2, XCR1, ZBTB7B, ZC3H12A

Column: CLT2-13-e12282-s002.xlsx-S17_GSA_C1-Unnamed_2
Caption: Supporting Information S4  Click here for additional data file
Genes (348): ACVR1, ACVR1B, ACVR2A, ACVR2B, ACVRL1, ALOX15, AMH, AMHR2, ANXA1, APLF, ARG1, ARG2, ATAD5, BATF, BCL3, BCL6, BMP2, BMP7, BMPR1A, BMPR1B, BMPR2, C4BPA, C4BPB, CCL1, CCL11, CCL13, CCL14, CCL15, CCL16, CCL17, CCL18, CCL19, CCL2, CCL20, CCL21, CCL22, CCL23, CCL24, CCL25, CCL26, CCL27, CCL28, CCL3, CCL4, CCL5, CCL7, CCL8, CCR1, CCR10, CCR2, CCR3, CCR4, CCR5, CCR6, CCR7, CCR8, CCR9, CD160, CD22, CD27, CD28, CD40, CD70, CD74, CD86, CEACAM1, CGAS, CHUK, CLCF1, CLEC4G, CNTF, CNTFR, CR1, CSF1, CSF1R, CSF2, CSF2RB, CSF3, CSF3R, CTF1, CX3CL1, CX3CR1, CXCL1, CXCL10, CXCL11, CXCL12, CXCL13, CXCL14, CXCL16, CXCL2, CXCL3, CXCL5, CXCL6, CXCL8, CXCL9, CXCR1, CXCR2, CXCR4, CXCR5, CXCR6, DENND1B, DUSP1, ECM1, EDAR, EGF, EGFR, ELP1, EPO, EPOR, EXOSC3, EXOSC6, FAS, FASLG, FCGR2B, FCRL3, FLT1, FLT3, FLT3LG, FLT4, FOXJ1, GATA3, GDF5, GH1, GH2, GHR, GPI, HAVCR2, HFE, HGF, HLX, HPX, IDO1, IFNA1, IFNA10, IFNA13, IFNA14, IFNA16, IFNA17, IFNA2, IFNA21, IFNA4, IFNA5, IFNA6, IFNA7, IFNA8, IFNAR1, IFNAR2, IFNB1, IFNE, IFNG, IFNGR1, IFNGR2, IFNK, IFNL1, IFNL2, IFNL3, IFNLR1, IFNW1, IKBKB, IL10, IL10RA, IL10RB, IL11, IL11RA, IL12A, IL12B, IL12RB1, IL12RB2, IL13, IL15, IL15RA, IL17A, IL17B, IL17RA, IL17RB, IL18, IL18R1, IL18RAP, IL19, IL1A, IL1B, IL1R1, IL1R2, IL1RAP, IL2, IL20, IL20RA, IL20RB, IL21, IL21R, IL22, IL22RA1, IL22RA2, IL23A, IL23R, IL24, IL25, IL26, IL27RA, IL2RA, IL2RB, IL3, IL31RA, IL33, IL33R, IL36R, IL4, IL40, IL4R, IL5, IL5RA, IL6, IL6R, IL6ST, IL7, IL7R, IL9, INHBA, INHBB, INHBC, INHBE, JAK3, KDR, KIT, KITLG, LEP, LEPR, LIF, LIFR, LILRB1, LOXL3, LTBR, MAD2L2, MAP3K1, MET, MLH1, MPL, MSH2, MSH6, MZB1, NDFIP1, NFKB1, NFKBIA, NGFR, NLRP3, NOD2, NSD2, OSM, OSMR, PARP3, PAXIP1, PDGFA, PDGFB, PDGFC, PDGFRA, PDGFRB, PF4, PF4V1, PKN1, PLEKHO2, PPBP, PPP3CB, PRKCZ, PRKDC, PRL, PRLR, PTPN6, PTPRC, RARA, RBP4, RC3H1, RC3H2, RELA, RELT, RIF1, RIPK1, RSAD2, SAMSN1, SHLD1, SHLD2, SMAD7, SOCS5, STAT6, STX4, SUPT6H, TANK, TBX21, TFRC, TGFB1, TGFB2, TGFB3, TGFBR1, TGFBR2, THOC1, TLR9, TMBIM6, TNFAIP3, TNFRSF10A, TNFRSF10B, TNFRSF10C, TNFRSF10D, TNFRSF11A, TNFRSF11B, TNFRSF12A, TNFRSF13B, TNFRSF13C, TNFRSF14, TNFRSF17, TNFRSF18, TNFRSF19, TNFRSF1A, TNFRSF1B, TNFRSF21, TNFRSF25, TNFRSF4, TNFRSF6B, TNFRSF8, TNFRSF9, TNFSF10, TNFSF11, TNFSF12, TNFSF13, TNFSF13B, TNFSF14, TNFSF15, TNFSF18, TNFSF4, TNFSF8, TNFSF9, TP53BP1, TPO, TRAF1, TRAF2, TRAF3, TRAF6, TREX1, TRIM27, TSLP, UNG, VEGFA, VEGFB, VEGFC, XBP1, XCL1, XCL2, XCR1, ZBTB7B, ZC3H12A

Column: CLT2-13-e12282-s002.xlsx-S23_GWAS_eQTL-Unnamed_5
Caption: Supporting Information S4  Click here for additional data file
Genes (78): ACO2, ADAD1, ADORA1, AHI1, BACH2, BLTP3A, CAMK2G, CD200R1L, CDK12, CLEC16A, CXCR5, CYFIP2, CYLD, D2HGDH, EEFSEC, EMSY, ERGIC1, ERMP1, FADS2, FCER1G, FGF10, GATA3, GLB1, GSDMB, HLA-A, HLA-B, HLA-DMB, HLA-DOA, HLA-DQA1, HLA-DQB3, HLA-DRA, IL2RA, IL33, IL33R, IL4R, IL7R, ILDR1, ITPKB, KRT24, LCE5A, LPP, MICB, MYC, NDFIP1, OVOL1, PHB1, PLCL1, PLXNC1, POU2F1, PRR5L, PSORS1C1, PTPRC, PTPRK, RAD50, RAD51B, RAF1, RANBP6, RCOR1, RERE, RORA, RORC, RREB1, RUNX3, SCAF8, SIK2, SIPA1L3, SLC25A46, SLC7A10, SMAD3, SPATA32, STAT6, SUOX, TLR6, TNFAIP8, TNFRSF8, TNFSF4, WDR36, ZNF365

Column: CLT2-13-e12282-s002.xlsx-S23_GWAS_eQTL-Unnamed_12
Caption: Supporting Information S4  Click here for additional data file
Genes (346): AAGAB, ACAD9, ACO2, ACSL6, ADAM19, ADO, ADORA1, AHI1, ALG9, AP3M1, AP5B1, APOA2, ARCN1, ARHGAP27, ATG4B, ATP23, B3GALT4, BACH2, BAK1, BANF1, BCL6, BCO2, BEST1, BLTP1, BRD10, BTG2, BTN2A1, BTN3A2, BTN3A3, CAMK4, CARMIL1, CCDC134, CCR4, CCR7, CD247, CD86, CDC42SE1, CDK12, CEP19, CEP83, CFAP68, CFL1, CHI3L1, CHIT1, CLEC16A, CLYBL, CNPY2, CRNN, CSDC2, CTSF, CTSW, CUTA, CXCR5, CYB5R1, CYFIP2, D2HGDH, DAGLA, DAXX, DCAKD, DDX6, DEDD, DEF6, DESI1, DEXI, DIXDC1, DNAJC14, DSP, ECHDC1, EEF1AKMT3, EEFSEC, EFEMP2, EFTUD2, EHBP1L1, ENO1, EP300, ERBB2, ERBB3, ERMP1, ESYT1, EXOC6, EXOSC9, FADS1, FADS2, FADS3, FAM114A1, FAM89B, FCER1G, FEN1, FLG, FLOT1, FMNL1, FNDC9, FTH1, GABBR1, GAL3ST2, GATA3, GDF11, GLB1, GNGT2, GNPDA1, GOLGB1, GP9, GPR18, GSDMA, GSDMB, GTPBP8, H1-2, H2BC11, H2BC12, H2BC5, H3C4, H3C6, H4C5, H4C8, HEATR3, HEXIM2, HHEX, HLA-C, HLA-DMA, HLA-DMB, HLA-DOA, HLA-DOB, HLA-DPB1, HLA-DRA, HLA-DRB5, HLA-F, HLA-G, HMGN4, HSD17B4, HSD17B8, HSPA4, HSPA6, ID2, IER3, IKZF3, IKZF4, IL18R1, IL18RAP, IL1R1, IL23A, IL33R, IL36R, IL4R, IL5, IL7R, ILDR1, ILRUN, ING5, IQCB1, IQCH, IRF1, ITGB8, ITK, ITPKB, ITPR3, KAT5, KCNK7, KDM8, KIF11, KIF3A, KLHL5, KRT222, L3MBTL2, LAYN, LCE5A, LINGO4, LMBRD2, LPP, LRRC32, LTA, MAP2K5, MAP3K11, MARCHF9, ME2, MED1, MED24, MEI1, MFN2, MGLL, MICB, MIEN1, MPZL1, MSL1, MUS81, MYBPH, MYC, MYL6, MYL6B, MYRF, NAGA, NDFIP1, NDST2, NDUFS2, NEMP1, NET1, NIPAL4, NMT1, NNT, NOD2, NR1D1, NRROS, NSMCE1, OAZ3, OR2H2, ORMDL3, OVOL1, P4HA2, PDCD1, PGA5, PGAP3, PGLYRP4, PHETA2, PHF5A, PHOSPHO1, PLCL1, PLOD1, PLXNC1, PMM1, PNMT, POLR1F, POLR1H, POLR3H, POU2F1, PPFIA4, PPOX, PPP1R11, PPP1R1B, PPP2R1B, PRIM1, PRKCQ, PRR5L, PSMB8, PSMB9, PTPRC, RAB5B, RAD50, RANGAP1, RAPGEFL1, RBMS2, RDH5, RERE, RGL2, RIC1, RING1, RIOK1, RMI2, RNF14, RNF146, RNF41, RORA, RORC, RPN1, RPS26, RREB1, RUNX3, RUVBL1, SARNP, SCAF8, SDR9C7, SEC61A1, SHROOM1, SIK2, SKOR1, SKP2, SLC17A3, SLC22A4, SLC22A5, SLC25A17, SLC25A46, SLC67A2, SLC7A10, SMAD3, SMAD4, SMARCC2, SMARCE1, SMDT1, SNU13, SNX27, SNX32, SOCS1, SPATA32, SPRY1, SPRYD4, SSR1, STARD3, STAT2, STAT6, SUOX, TAP2, TAPBP, TCF19, TDRKH, TEF, THEM4, THEMIS, THRA, TLR1, TLR10, TLR6, TM7SF2, TMEM132A, TMEM156, TMEM229B, TMEM232, TMEM258, TNF, TNFAIP8, TNFSF18, TNFSF4, TNKS2, TOB2, TOMM40L, TRAF3, TRAPPC4, TREH, TRIM10, TRIM38, TRPC3, TSEN2, TSLP, TUFT1, UBAC2, UGT3A2, USF1, VARS2, WDR36, WDR88, XRCC6, ZBTB10, ZBTB22, ZBTB39, ZCCHC10, ZFP30, ZNF383, ZNF420, ZNF540, ZNF571, ZNF573, ZNF585A, ZNF585B, ZNF607, ZNF652, ZNF76, ZNF793, ZNF875, ZPBP2

Column: CLT2-13-e12282-s002.xlsx-S24_Cluster_specific_eQTL-Unnamed_5
Caption: Supporting Information S4  Click here for additional data file
Genes (26): ADORA1, BACH2, CAMK2G, CDK12, CXCR5, CYLD, GLB1, GSDMB, HLA-A, HLA-DMB, HLA-DOA, HLA-DQB3, IL2RA, IL4R, ITPKB, LCE5A, PHB1, PLCL1, PTPRK, RORA, RORC, SMAD3, SUOX, TLR6, TNFSF4, WDR36

Column: CLT2-13-e12282-s002.xlsx-S24_Cluster_specific_eQTL-Unnamed_12
Caption: Supporting Information S4  Click here for additional data file
Genes (128): AAGAB, ACSL6, ADORA1, AP3M1, ARCN1, B3GALT4, BACH2, BAK1, BTG2, CCR4, CD247, CDC42SE1, CHI3L1, CHIT1, CLYBL, CNPY2, CRNN, CUTA, CXCR5, CYB5R1, DAXX, DDX6, DNAJC14, ECHDC1, ERBB3, ESYT1, FAM114A1, FLG, GABBR1, GDF11, GLB1, GNGT2, GPR18, GSDMA, GSDMB, HEATR3, HLA-DMA, HLA-DMB, HLA-DOA, HLA-DOB, HLA-DPB1, HLA-F, HLA-G, HSD17B8, IKZF3, IKZF4, IL23A, IL4R, IL5, IQCH, IRF1, ITGB8, ITPKB, ITPR3, KDM8, KLHL5, LCE5A, LINGO4, MAP2K5, MED24, MPZL1, MYBPH, MYL6, MYL6B, NDST2, NET1, NOD2, NR1D1, NSMCE1, OAZ3, OR2H2, ORMDL3, P4HA2, PGAP3, PGLYRP4, PHOSPHO1, PLCL1, POLR1F, POLR1H, POU2F1, PPFIA4, PPP1R11, PPP1R1B, PRKCQ, PSMB8, PSMB9, RAB5B, RAD50, RAPGEFL1, RBMS2, RDH5, RING1, RNF146, RNF41, RORA, RORC, RPS26, SARNP, SKOR1, SLC22A4, SLC22A5, SMAD3, SMARCC2, SNX27, SPRYD4, STAT2, SUOX, TAP2, TAPBP, TDRKH, THEM4, THEMIS, THRA, TLR1, TLR10, TLR6, TMEM156, TNFSF18, TNFSF4, TRAPPC4, TREH, TRIM10, TSLP, TUFT1, UBAC2, ZBTB10, ZBTB22, ZNF652

Column: CLT2-13-e12282.pdf-11-Unnamed_3
Genes (11): BLTP3A, BTNL2, CAMK2G, CARD11, ERGIC1, FGF10, IL6, PRRT1, RREB1, SIPA1L3, ZFP36L1

Column: CLT2-13-e12282.pdf-13-Unnamed_2
Genes (18): CDK12, COG6, CYLD, EYA2, GATA3, GSDMB, IL4R, IRF1, ITGB8, MUC5AC, POU2F1, RAF1, RORA, SERPINB7, SMAD3, TRIM26, UBAC2, WDR36
